Paper: PMC3912458
Gene lists read by software from the paper's tables and supplementary files (Rummagene). Names were converted to human gene symbols, whatever the organism studied; row order is not kept.

Column: fneur-05-00008.nxml--Subject
Caption: British Columbia approved the study and all subjects gave written, informed consent. We recruited **1**  Subjects’ characteristicsDPDD1D2D3D4D5D6D7D8D9DPD (mean ± SD)NDPDND1ND2ND3ND4ND5ND6ND7ND8ND9ND10NDPD (mean ± SD)Control (mean ± SD)p Value
Genes (13): ACKR2, CENPX, DIO2, DIO3, DPYD, MAB21L3, MT-ND1, MT-ND2, MT-ND3, MT-ND4, MT-ND5, MT-ND6, UBA7
